Paper: PMC9887875
Gene lists read by software from the paper's tables and supplementary files (Rummagene). Names were converted to human gene symbols, whatever the organism studied; row order is not kept.

Column: 12943_2023_1727_MOESM1_ESM.xlsx-Sheet1-Unnamed_1
Caption: on proteomic analysis of eight HCC tissues and corresponding adjacent tissues, we found that LH**1**  Additional file 1: Supplementary Table 1. The top 30 un-regulated proteins in HCC tissues
Genes (28): FABP5, S100P, STMN1, MCM3, MCM2, THOC2, BANF1, FUS, DNAJC9, MCM4, PCNA, MCM6, HNRNPU, PLIN2, VCAN, SQSTM1, EEF1A2, G6PD, TXNRD1, FEN1, ENAH, ACSL4, NDRG1, FN1, H1-5, PLOD1, CAPG, POSTN
